Paper: PMC13703205
Source: Rummagene, which extracts columns of genes from supplementary tables. Genes are given as human symbols even where the study used another organism, and not in the table's order.

Column: v1.xml-Table_1-Gene
Genes (6): ACTB, AKT1, CASP3, CDH1, CDH2, PIK3CA
